Paper: PMC12384543
Source: Rummagene, which extracts columns of genes from supplementary tables. Genes are given as human symbols even where the study used another organism, and not in the table's order.

Column: cancers-17-02610.nxml-Table_1-Gene
Genes (25): ANXA11 BCL2 BIRC5 CCN2 COL4A1 COL4A2 COL6A3 CPXCR1 CTNNB1 DLEC1 EGR1 EZH2 FAM9A KAT6A KLF11 KLF4 KMT2A KRT19 MGMT NPAS4 PBX3 PITX1 SATB1 TAF1 TIMP3
